Source: Rummagene, which extracts columns of genes from supplementary tables. Genes are given as human symbols even where the study used another organism, and not in the table's order.

Genes (8): TRMT10B PLXNA4 ARHGEF10L EPHB1 C11orf87 NPAS3 ENPP6 OPA1
Column: evaf203.nxml-Table_2-Gene

Paper: PMC12682694
